Gene lists read by software from the paper's tables and supplementary files (Rummagene). Names were converted to human gene symbols, whatever the organism studied; row order is not kept.

Genes (5): BAG6, C6orf47, CLIC1, GPANK1, MSH5
Column: polymers-15-04040.nxml--Generation
Caption: dramatically. The total number of atoms, N, in each dendrimer studied is given in **Table 1**  Number of atoms depending on the type of dendrimer4-3 SeriesG3G4G5G6G7

Paper: PMC10610163
